Paper: PMC9933552
Source: Rummagene, which extracts columns of genes from supplementary tables. Genes are given as human symbols even where the study used another organism, and not in the table's order.

Column: Table_1.docx-0-NFE2L2
Caption: Click here for additional data file
Genes (18): ATP7A, ATP7B, CDKN2A, DBT, DLAT, DLD, DLST, FDX1, GCSH, GLS, LIAS, LIPT1, LIPT2, MTF1, NLRP3, PDHA1, PDHB, SLC31A1
